Paper: PMC10966518
Source: Rummagene, which extracts columns of genes from supplementary tables. Genes are given as human symbols even where the study used another organism, and not in the table's order.

Column: ADVS-11-2306499-s001.pdf-16-Gene
Genes (8): SMAD9, LYPD6, FAM171A2, ACVR1, NFAM1, SLC7A10, C10orf71, RYR1

Column: ADVS-11-2306499-s001.pdf-17-Gene
Genes (10): SMAD5, SMAD4, BMP7, BMP6, ID2, SMAD9, ID3, SMAD1, ACVR1, GAPDH

Column: ADVS-11-2306499-s001.pdf-18-FAM171A
Genes (5): RYR1, NFAM1, C10orf71, SLC7A10, LYPD6
